Paper: PMC9365668
Gene lists read by software from the paper's tables and supplementary files (Rummagene). Names were converted to human gene symbols, whatever the organism studied; row order is not kept.

Column: Table_1.xlsx-Immport_GeneList_input-Symbol
Caption: Molecular Signatures Database (version 7.4) (37, 39). Immune-related genes were obtained from ImmPort (40) (**Supplementary Table S1**)  Details of the immune-related genes  Click here for additional data file
Genes (1375): ANGPTL4, APOH, RIGI, ISG15, MC3R, TNFRSF13C, NEDD4, ACVRL1, PI15, FGF8, UBR1, DEFB4B, OLR1, NR1I3, TNFSF9, REG3G, GUCA2A, IL17B, PDIA3, OBP2A, PAEP, DEFB114, LCN2, DEFB130A, HAMP, ICAM1, HLA-DQA2, CDNF, SEM1, ELAVL1, PTH, LMBR1, TNF, PTX3, AR, TMSB4X, INPP5D, TCHHL1, CCL15, CDC42, CCL7, CCL3L1, PNOC, PROC, SSTR2, TANK, MMP9, SKIC2, LGR6, ACVR1C, ACO1, KNG1, CCR1, KIR2DS1, CORT, CGB2, NRP2, SH3BP2, RBP5, WNT5A, AIMP1, INSL5, PIK3CB, IL36A, AVPR1B, S100A2, SEMA6C, IGF2, UMODL1, ELANE, CRLF3, TNFRSF21, PDGFC, INS-IGF2, GAL, CD40, IFNA8, SDC1, BMP2, CTSG, FGF5, CRIM1, LAT, FGA, PLXNA1, LEFTY2, INHBA, NR4A3, ADAR, A2M, S100A8, GRAP2, S100A16, PLXNB2, S100A9, CD72, TACR1, NR6A1, CD79B, DEFB106B, ACVR2A, GIPR, FLT3LG, STAB2, IGF2R, HSP90AB1, KLRC1, TNFSF13B, CD40LG, STC2, RAC1, GMFB, IL23R, IL20RB, HGF, TAFA2, LRSAM1, LEFTY1, OSGIN1, PTAFR, CCN1, GHRH, FSHR, IFNA16, CARD11, CHGB, ENG, NCR2, DEFB131A, TAFA4, AGT, FLT3, CHP1, PDGFRA, LIMS1, POMC, KLRD1, TGFBR2, ADRB2, IL18R1, NR2F2, NLRX1, MAP2K1, GNLY, IGH, PRKCG, VGF, IFNA5, PSMD6, IL1R2, INHA, F2RL1, BMPR1A, FGFR3, IL17RC, CMTM2, PCSK1, TAPBP, IL13, CD8B, STAT3, DAXX, VTN, CMTM6, TNFRSF10D, ARRB1, SHC1, OPRK1, AP3B1, IL11RA, TNFRSF10A, CYBB, PSMD11, CD320, FOS, HCST, BMP1, CD1A, CD244, IFNG, TNFSF4, NR3C2, KIR2DL4, MAVS, FYN, IL22RA2, CCL25, TGFB1, IKBKB, TSHB, PDGFRB, PLXNB1, MUC4, ACKR1, IL17RB, IL32, DES, BMP3, KIR3DL2, BPIFB3, IFNB1, CELA1, IRF3, MAP3K8, HDAC1, VEGFC, FAM3D, PDGFRL, MLN, CHGA, CCR9, IL34, MAP2K2, ESRRG, PLXND1, STING1, CD8A, PGLYRP3, GDF7, GCGR, IL15, CRABP2, VEGFD, FCGRT, GRK2, SPAG11A, PENK, SSTR1, IL12RB1, BMP5, DKK1, MUC5AC, TNFRSF4, SEMA3C, PAK4, KIR2DL2, S100A10, GNRH2, PRLHR, MAPK14, AZGP1, C5AR2, NFATC4, CTLA4, IL15RA, APLNR, IDO1, PSMC1, OGN, NPR1, HLA-DMA, ZAP70, PTH2R, AVPR2, IL13RA2, OXT, CD1E, IL1B, PLAUR, RAET1E, ULBP2, CSF2RA, PSMD4, CCL19, TAC1, IFNA6, HRAS, FGF6, HMOX1, LYN, MSR1, IL7R, CALCA, ITGB2, ISG20L2, ANGPTL6, CBLB, PSMD8, RXRB, HLA-DRB4, INSR, CETP, CCL3L3, IL1R1, EDN2, FIGNL2, MANF, APLN, UCN, OSTN, APOBEC3H, CRIPTO3, KIR2DS3, NFKBIZ, CD19, PLCG2, PLCG1, PIK3R1, EDN1, PSME3, RORA, PROCR, AKT3, VAV2, SYK, FGF9, MC2R, PDCD1, VCAM1, TNFSF13, AGER, LTBP2, GDF2, IFNL3, TNFRSF8, IL17C, CMA1, TNFRSF6B, TAP2, MAPK1, LTF, IL24, BMPR1B, CACYBP, JUN, PI3, LGR4, CCN3, KLRC3, MYDGF, ERAP1, CALCR, CCL1, TEC, VEGFB, NFATC2, MC1R, SAA2, TRH, MICB, NR2F6, PSMD3, SP1, NR2E3, IL12RB2, CXCL9, CLCF1, CSPG5, DEFB115, PGLYRP1, SDC2, WFDC2, PIK3R5, IFNAR2, MAP3K14, SEMA3E, DEFB103B, KIR2DS5, FABP9, THPO, HSP90AA1, IFNA21, JAG2, MAPT, VDR, MAPK8, HTN3, ELN, LRP1, TNFSF18, BMP4, SEMA6D, TMSB4Y, S100A6, HLA-F, IL23A, RBP2, GREM1, CYLD, DEFB123, S100G, IFNL2, GPR33, TNFRSF1B, PTH2, FGF1, ESR1, IL31, NRG1, STC1, CMTM4, SEMA4A, TYK2, PTK2B, TRIM27, TLR8, IL17F, IFNA4, NR4A2, RABEP2, S100A5, TNFRSF10C, NPPC, S100A13, VIPR2, CGB8, BPIFB1, TRPC4AP, DDX17, PLXNA3, ZC3HAV1, IGL, ABCC4, PTGDR, NRTN, GPR32, CCL14, PROK2, PF4V1, IL38, RELB, IFIH1, FGF11, ICOS, SEMG2, GIP, PTGER2, THRA, CMTM3, NENF, IFITM1, MCHR2, PDYN, FGFR1, CNTFR, AKT1, MPL, HLA-C, PAK2, PSME1, PLXNA2, PAK6, SLIT1, MIA, SOD1, RLN1, SDC4, RASGRP3, PSMC2, S100B, UTS2B, ACKR3, IL12A, SECTM1, KCNH2, SPAG11B, JUND, FGF23, PSMC5, CSH2, IFNA7, NRG2, S100P, PSMD7, NPPB, NAMPT, PAK1, RXFP2, NR0B1, LCP2, OSMR, PSMC6, NR1H3, IFNGR2, ZYX, XCL2, AMELX, CD209, ANOS1, RHOA, GMFG, LACRT, FGF10, HLA-DPA1, LEAP2, HTR1A, FGF14, PSMB8, CMTM1, CR2, TRIM5, TAFA3, DEFB116, ACKR4, AHNAK, PTGER4, MIF, BPI, BMP6, S1PR1, IL25, DEFB108B, CX3CL1, RBP7, DEFB112, NR2C1, ADM2, RETNLB, SLC29A3, DEFB121, GDF1, CD3E, TXK, NPPA, FGF3, TK2, GAST, S100A7, CXCL1, MSTN, UCN2, NR2F1, AGRP, MALT1, SORT1, HJV, DEFA1B, MARCO, TXLNA, DEFA4, RARG, IFNA10, CD3G, AMBN, DEFB107B, CLDN4, TNFRSF18, LOC102723407, PIK3CD, SLC22A17, CCL28, CALR, IL33, AZU1, DEFB134, HNF4G, CCR3, TNFRSF1A, CSF1R, FGF16, IL21, IL26, HTR3A, IRF7, B2M, ILK, EREG, SEMG1, CCL2, NGF, LGMN, SEMA6B, AGTR2, HTR3E, ENDOU, DEFB107A, HDGF, FGF21, EPO, LTB4R2, PLAU, CGB5, CNTF, TNFSF8, UTS2, TNFSF10, MX2, KIR2DL3, SEMA5B, IL17RE, HSPA1A, TNFRSF9, PTGDS, CTF1, NPR3, FABP12, IL3RA, HLA-DOA, HTR3C, OXTR, NFAT5, S100A11, HSPA5, RNASE2, TAP1, PRDX2, PPARD, ESRRB, FLT4, BPIFB2, FGF4, GPHB5, CTSL, PLXNC1, DEFB125, PGLYRP4, BID, NEO1, APOBEC3C, DEFB136, TNFRSF13B, SFTPA2, FLT1, RBP1, DEFB135, ROBO2, PSMD1, PRKCQ, PGC, CDH1, PRDX1, BMP15, PPP3CB, PLTP, DEFB104B, MR1, COLEC12, C3AR1, GNAI1, IFNA13, ITGAV, BTC, LCN9, NPY, COLEC10, FABP7, TKFC, REG1A, SERPINA3, PIK3CA, FGF20, PDGFD, MDK, GNRH1, DEFB105A, TMSB15A, NR5A2, IL36B, HLA-DOB, TYMP, HNF4A, SDC3, INHBC, TLR3, ECPAS, IL22RA1, RNASE7, LEPR, CSF3, NFKB1, SHC4, CD86, CCL13, TNFSF12, PGR, HLA-DRB1, MET, GHR, RFXANK, FGR, CD74, CD3D, CYSLTR1, GZMB, NTS, PPARG, HLA-DMB, XCL1, IFNA14, HLA-DQB1, CALCB, PPP3CC, CCL4L1, CMTM7, NR1H2, NR0B2, MAPK3, CCR10, SYTL1, ULBP3, PPP4C, NRP1, LTBP4, SLIT2, LPA, NFKBIA, ANGPTL1, SBDS, TFR2, CCL8, PML, OPRD1, PPP3R1, IL10, CXCL13, FAS, GH2, MTNR1B, PCSK2, FGFRL1, ANGPT4, IL19, HLA-A, KLRC4, NR4A1, GDF3, AGTR1, ULBP1, CXCL5, PRF1, R3HDML, CXCR5, LCK, RAF1, SFTPA1, JAG1, EGF, DUOX1, APOD, PDIA2, S100A3, NTF3, BMPR2, RORC, DEFA5, GPR17, EPGN, PSME2, TSHR, ICAM2, CXCL12, LCN6, FAM3B, NMBR, CX3CR1, CRHR2, CHP2, ESM1, OBP2B, FCN2, PAK5, IL16, DCK, ARAF, RNASEL, DEFA1, PLAAT4, UNC93B1, QRFP, CCK, CSHL1, IL11, NFKBIB, LTBR, FGF22, TNFRSF25, CCR7, CD22, ECD, AKT2, PGLYRP2, S1PR2, NR1D2, S100A7A, XCR1, TINAGL1, FCER1G, SCT, AEN, NUDT6, SCG2, PLXNB3, HSPA6, PTPN6, AVP, MCHR1, KIR2DS4, S100A14, GHRHR, SEMA3F, FABP3, IRF1, PPY, SOCS3, IL27RA, S100Z, BCL10, RETN, HLA-G, SRC, IL5, PTGER3, NR2C2, IFNA2, SHC2, NOX5, LCN10, HTR3B, BPIFB4, PTPN11, CMTM5, CXCR4, NOX4, PRL, NGFR, SEMA4F, CD1B, CMTM8, SCGB3A1, CCL20, NFATC3, BMP10, ADIPOQ, UBXN1, MX1, GFAP, C3, IL7, BPIFC, PIK3R2, PTPRC, TCF7L2, ARTN, IL1RAP, DEFB118, HLA-E, CGA, SEMA7A, GREM2, IL20RA, ANXA6, HSPA8, KIR3DL1, BPHL, TAFA5, BACH2, TLR4, TFRC, WFIKKN1, TLR2, CCL27, HBEGF, MBL2, CD81, CCR4, CCL4, INHBB, BTK, NFYA, GPI, SOS1, ACTA1, CXCR2, NPFF, CCL16, CD14, APOBEC3G, TSLP, PYY, IL10RB, DEFB128, OPRL1, KIR2DL5A, INS, DEFB126, CAMP, ADA2, IRF9, SERPIND1, APOBEC3A, CYSLTR2, IL1A, SHC3, CTSS, CRHR1, TPT1, CCL4L2, SLC10A2, CHUK, CCL3, IFNAR1, PTGS2, RXRA, NFYC, APOM, RARB, GCG, RELA, LALBA, NR1H4, PMP2, CRP, THRB, GHSR, CSF2, IL1RN, NRAS, CXCL2, BLNK, BPIFA1, CSF3R, SEMA3B, ADM, TPM2, PSMC3, C5, DEFA6, PGF, GDF5, MTNR1A, ORM1, CRIPTO, CCN2, SEMA3D, FSHB, BRD8, MASP1, GLP2R, EPPIN, PSPN, NCK2, CRLF2, IL6R, KDR, KIR3DL3, HSPA1B, TG, TMPRSS6, LECT2, SEMA3A, LIFR, LCN8, IL9R, AVPR1A, S100A1, HLA-DRB3, GDF9, CCRL2, MLNR, EBI3, ACVR2B, HSPA1L, ROBO3, CANX, CXCR3, SEMA4B, EED, SLC40A1, GNRHR, OGFR, ARG2, CXCL16, NCR1, PF4, IL4R, IFNA1, PIK3CG, ANGPTL2, IGK, NFYB, FCGR2B, TLR7, SEMA6A, BPIFB6, NCK1, VIM, CBL, LEP, IL22, MASP2, GALR2, MPO, SFTPD, PTN, SLC11A1, SEMA5A, VAV3, FABP6, CCL22, SEMA4D, FABP5, BMP7, DEFB124, EDN3, OPRM1, GSK3B, LBP, INSL6, CSH1, KLRC2, DEFB131B, IFNGR1, NRG4, IL4, IL2RB, TGFB2, SH2D1A, BECN1, TAPBPL, ACTG1, AMHR2, IL17D, FGFR4, MICA, FAM3C, CD48, EGFR, ANGPT1, LTA, APOBEC3F, CSRP1, IGF1, HLA-DQA1, IFNL1, TMSB10, CCR8, RLN3, IL27, IL31RA, GRP, PLXNA4, HFE, ADCYAP1R1, RFXAP, BPIFA3, CER1, EDNRA, MC4R, IKBKE, FURIN, PSMC4, IL36RN, IL2, GPHA2, SEMA4G, RLN2, DEFB113, SLURP1, IL20, DEFB110, DEFB129, IL13RA1, DEFA3, NODAL, GDF11, CKLF, PSMD10, TGFBR3, CMKLR1, IL2RG, TLR1, NOX1, NR2E1, NR5A1, CRLF1, STAT1, SST, NTF4, CCR6, CRH, PTGFR, TIE1, CD1C, RSAD2, PRLH, VIPR1, KRAS, GALR3, SH2D1B, FCGR3B, VEGFA, VIP, DUOX2, CRABP1, IGF1R, PRTN3, BMP8B, CXCL8, RARA, FABP2, LTBP3, FCGR3A, IL10RA, SOS2, RABEP1, PTHLH, CCL18, BPIFA2, ADRB1, GH1, DEFB119, TMSB15B, IFNK, IFNW1, PDF, PMCH, PGRMC2, KL, FGF19, CD1D, TUBB3, IFNA17, TNFAIP3, IFI30, TNFRSF12A, CD70, DEFB104A, AREG, SSTR5, OASL, CXCR1, ZC3HAV1L, RASGRP1, PDGFA, PTGER1, LANCL1, ANGPTL5, CTSB, CST4, LCN15, AMH, GRN, CSF2RB, GKN1, TNFRSF19, IAPP, TRAF3, IL36G, NR1I2, HCK, CXCR6, IRF5, IL18, HLA-B, LTB, TNFRSF14, TNFSF15, DMBT1, DEFB130B, ESRRA, SEMA3G, ACKR2, DEFB127, TEK, RAET1G, CLEC4M, CAT, HMGB1, INSL4, BIRC5, IL17RD, CCL17, LHB, TGFA, PLSCR1, NR3C1, CCL5, EDNRB, RAC2, IL2RA, FASLG, CASP3, INHBE, RFX5, RAC3, GRB2, TAFA1, NDRG1, KLRK1, CCL24, CXCL11, THBS1, BMP8A, HTR3D, OAS1, FGF12, CCL23, FGF13, TYROBP, AQP9, NCOR2, CCL11, IL3, TNFRSF11B, MMP12, HSPA4, BCL3, PAK3, IKBKG, NOS1, PLA2G2A, DEFB1, PSMD14, PTGDR2, CGB1, ADRM1, CIITA, KIR2DL1, NR1D1, IREB2, LTB4R, RBP4, FGF2, DHX58, CD247, TGFBR1, HRG, DEFB106A, PRKCB, INSL3, BDNF, PPP3CA, PIK3R3, EPOR, SEMA4C, SCTR, NOD1, NOD2, FABP4, RXFP3, SPINK5, ADIPOR1, TRHR, CCL21, IL17A, RAET1L, C8G, FGF7, DLL4, VAV1, CGB7, PPP3R2, TNC, GDF6, CBLC, IFNE, ANGPTL3, PDGFB, PPIA, ESR2, FGF18, CD79A, IFNLR1, FPR1, ROBO1, PPBP, CD4, JAK1, EIF2AK2, LHCGR, IL36R, TRIM22, CTSE, NFKBIE, GPER1, PSMD13, GHRL, PTK2, LCNL1, LMBR1L, UCN3, LCN12, LCN1, TNFSF14, LTBP1, HLA-DRB5, GDNF, KLKB1, ITK, FGF17, CSF1, IL12B, CXCL14, CXCL3, ADIPOR2, S100A12, HLA-DPB1, DEFB103A, NOS2, HSPA2, IL37, KITLG, C5AR1, TBK1, CREB1, CCR5, GDF10, FPR2, CALCRL, IL17RA, PTH1R, DEFB4A, ACVR1B, DEFB105B, TNFRSF11A, IL18RAP, CCL26, SEPTIN7, FGFR2, PPARA, IL5RA, RXFP1, IL9, GLP1R, NMB, TNFRSF17, SLPI, LIF, NRG3, CXCL17, RXRG, CXCL10, LGR5, ORM2, HTN1, HDGFL3, ANGPTL7, PSMD5, GBP2, PRKCA, CDK4, CD28, TNFRSF10B, PDK1, LYZ, SAA1, TNFSF11, GALP, PSMD2, CGB3, F2R, RORB, IL33R, NCR3, LILRB3, CLEC11A, BRAF, NOX3, CSK, DEFB132, SPP1, IL6ST, RNASE3, NFATC1, CXCL6, SOCS1, DCD, HLA-DRA, OSM, TGFB3, JAK2, LOC102724971, CHIT1, IL21R, IL6, GDF15, PROK1, PRLR, NDP, ITGAL, TOR2A, ISG20, ALB, ERAP2, BST2
